Source: Rummagene, which extracts columns of genes from supplementary tables. Genes are given as human symbols even where the study used another organism, and not in the table's order.

Genes (5): APOA1, APOA4, NAMPT, PSME2, SGSM3
Column: diagnostics-12-01327.nxml--Markers
Caption: to preterm birth (indicated or spontaneous) (p < 0.02 and p < 0.05, respectively) (**Table 6**)  Preeclampsia and MoMs of RNA markers, mean arterial blood pressure. (MAP)AllPreeclampsia (n)PSME2NAMPTAPOA1APOA4Hsa-Let 7gMAP

Paper: PMC9221694
